Paper: PMC8256363
Gene lists read by software from the paper's tables and supplementary files (Rummagene). Names were converted to human gene symbols, whatever the organism studied; row order is not kept.

Column: JCMM-25-5988-s001.docx-0-Genes
Caption: genes was calculated by the 2−ΔΔCt method. All primers used were listed in Table **S1**  Supplementary Material  Click here for additional data file
Genes (20): ASPN, DNMT1, FANCI, GAPDH, IGF2, KLHL41, MUSTN1, MYBPC1, MYH3, MYL1, PFN1, PTN, RBM19, RRM2, SMYD1, TGFB1, TNNT3, TOP2A, UHRF1, WDHD1
